Source: Rummagene, which extracts columns of genes from supplementary tables. Genes are given as human symbols even where the study used another organism, and not in the table's order.

Genes (11): ATP10B VPS13C CHMP2B C9orf72 GRN GBA1 ATP13A2 TMEM106B SNCA TMEM175 LRRK2
Column: v1.xml-Table_1-Gene

Paper: PMC8854344
